Paper: PMC5722201 (part 5 of 14)
Source: Rummagene, which extracts columns of genes from supplementary tables. Genes are given as human symbols even where the study used another organism, and not in the table's order.

Column: NIHMS74480-supplement-Supplementary_Dataset_2.xlsx-S1_Gene_signatures_List-Unnamed_105; NIHMS74480-supplement-Supplementary_Dataset_3.xlsx-S1_Gene_sets_full_List-Unnamed_105
Caption: lines and their corresponding parental tissues against 159 published cancer gene-sets (Fig. 3d and **Supplementary Datasets 2**)
Genes (51): ABCG1, ABHD5, ACACA, ACTA2, AFP, ATF2, BMAL1, C6orf62, CCDC51, CCNB1, CD2, CFP, CKAP4, CSTF2, CXADR, CYP3A7, DLGAP5, DSG1, EPHA3, ESF1, F12, FGA, FMO5, GNAI1, GSTA4, IGF2, INSC, ITIH5, LTBP2, MAOA, MME, MYADM, MYDGF, MYO18A, MYRF, NCAPD2, NCF2, NOMO3, NR1I3, PPARD, PRMT5, RNASEK, SATB1, SELENOW, SHANK3, SLC46A3, SNRPA1, TBL1XR1, TCEAL9, TM7SF2, ZNF43

Column: NIHMS74480-supplement-Supplementary_Dataset_2.xlsx-S1_Gene_signatures_List-Unnamed_106; NIHMS74480-supplement-Supplementary_Dataset_3.xlsx-S1_Gene_sets_full_List-Unnamed_106
Caption: lines and their corresponding parental tissues against 159 published cancer gene-sets (Fig. 3d and **Supplementary Datasets 2**)
Genes (53): ACSS3, ADRB2, AFP, ANGPTL8, AOX1, APH1A, ARID3A, BCAT1, BHLHE41, C1RL, CDC23, CDH16, COL11A1, COL18A1, CYP4F11, DCN, DPP3, ENAM, EPG5, ERN1, G6PC1, GHR, GPRC5A, IGFBP4, KCNQ1, MAPRE3, MBD3, MC3R, MEX3D, NMI, NOVA1, OSBPL7, PDSS1, PEX39, PFN2, PHLDA1, PIM2, PON2, PRICKLE1, RALA, RPL12, RPRD2, SCNN1A, SERPINA5, SLC15A1, SSB, TNFAIP2, TWF2, UGT2B4, VBP1, VWF, XPNPEP3, ZNF385B

Column: NIHMS74480-supplement-Supplementary_Dataset_2.xlsx-S1_Gene_signatures_List-Unnamed_107; NIHMS74480-supplement-Supplementary_Dataset_3.xlsx-S1_Gene_sets_full_List-Unnamed_107
Caption: lines and their corresponding parental tissues against 159 published cancer gene-sets (Fig. 3d and **Supplementary Datasets 2**)
Genes (53): ADAMTS5, ALDH4A1, APCS, BAD, BIRC2, BLMH, CENPV, CTSO, DAO, DNAJC10, EHBP1, ESF1, FAM149A, FHIP2A, GP6, GSE1, HAAO, IFT70A, IMPA2, JOSD1, KLK6, LYZ, MAL2, MCM10, METTL26, NFKBIA, NRAS, NRP1, NSF, OR2F1, PLAU, PPIAL4A, PRIM2, PTCH1, RABIF, RBM25, RPRM, SERPINB12, SLC45A3, SLPI, SNTG2, SPTSSA, SREBF2, SUCLG1, TAX1BP3, TFR2, TMED3, TOB1, TPBG, TRAPPC4, UBAP2L, USP1, YTHDF3

Column: NIHMS74480-supplement-Supplementary_Dataset_2.xlsx-S1_Gene_signatures_List-Unnamed_108; NIHMS74480-supplement-Supplementary_Dataset_3.xlsx-S1_Gene_sets_full_List-Unnamed_108
Caption: lines and their corresponding parental tissues against 159 published cancer gene-sets (Fig. 3d and **Supplementary Datasets 2**)
Genes (51): ACTRT1, ADH1A, AIPL1, APOM, ARHGAP6, ATP5F1D, CDC37L1, CDCP1, CHEK1, DCTN4, DEPP1, DNAJC9, ELL3, FCGR2A, FXR1, GGCX, GPR75, GRAMD1C, GTF3C2, H2AC6, HEPACAM, HIBADH, HIGD1A, HLA-DMA, HMGB2, HNRNPA2B1, IFT57, IGF1, IRX1, LRRC59, MAP3K4, MPO, MYO1E, NLRP6, NR1D2, OBI1, PHC1, PHLDA1, PINK1, PLP2, PTGS2, RAD23A, SMURF2, SRD5A2, SSBP2, TGIF2, TK1, TNFRSF4, VDAC3, WEE1, WNT10A

Column: NIHMS74480-supplement-Supplementary_Dataset_2.xlsx-S1_Gene_signatures_List-Unnamed_109; NIHMS74480-supplement-Supplementary_Dataset_3.xlsx-S1_Gene_sets_full_List-Unnamed_109
Caption: lines and their corresponding parental tissues against 159 published cancer gene-sets (Fig. 3d and **Supplementary Datasets 2**)
Genes (54): AFP, ANO10, ARHGEF3, ASPDH, BOK, C7orf33, CCDC80, CD244, CIDEB, CLEC4M, COMMD2, CPS1, CRABP1, DCTN3, DNAJB6, DOK3, ELOVL6, ENOX1, ETV1, FGFR3, FITM1, FMO3, GCDH, GPNMB, HOMER3, IKBKE, KIF13B, KRTAP20-1, LEPROT, LMO2, LPXN, MMP12, MTPN, MTRF1, NBL1, NR4A2, NUP205, PKHD1, PSMD14, PXDN, PYGO1, RHAG, RRM1, RUVBL1, S100A6, SLC39A4, SLC4A7, SLC52A2, SOX2, TFB2M, TP53BP1, TSPYL4, UBE2L6, VWF

Column: NIHMS74480-supplement-Supplementary_Dataset_2.xlsx-S1_Gene_signatures_List-Unnamed_110; NIHMS74480-supplement-Supplementary_Dataset_3.xlsx-S1_Gene_sets_full_List-Unnamed_110
Caption: lines and their corresponding parental tissues against 159 published cancer gene-sets (Fig. 3d and **Supplementary Datasets 2**)
Genes (51): ACBD4, ADGRG1, AKR1C4, ALDOB, ANKEF1, C1orf50, C8orf33, CALN1, CCDC6, CDH1, CDK6, CIZ1, COL18A1, CPB2, CRABP2, CSRP2, CYP1B1, DCXR, ECHS1, ENG, ENPP1, F11R, F3, GTF3C2, GTSE1, HMGCR, KDM5B, KLHL23, KRT18, LAMB1, LCAT, LGALS1, MASP1, MSH6, PDCD7, PMAIP1, PSMC4, PSMD11, RHAG, RHOA, ROBO1, SLC22A23, SLC30A10, TBC1D16, TDO2, TPMT, TPX2, TUBB6, UCP2, WDSUB1, ZNG1A

Column: NIHMS74480-supplement-Supplementary_Dataset_2.xlsx-S1_Gene_signatures_List-Unnamed_111; NIHMS74480-supplement-Supplementary_Dataset_3.xlsx-S1_Gene_sets_full_List-Unnamed_111
Caption: lines and their corresponding parental tissues against 159 published cancer gene-sets (Fig. 3d and **Supplementary Datasets 2**)
Genes (52): AFM, AHNAK, ANKRD42, ANXA9, APOM, B4GALT5, BAIAP2L1, BSG, CCL16, CHRNA4, CISH, CLIC1, CLOCK, COL2A1, COXFA4L3, CRIP1, CRISP3, CRYL1, DIDO1, DYRK2, EMC4, F12, FCHO2, FHOD3, FLNA, GCDH, GNA13, HAAO, HSD17B4, IL1RAP, INTS7, KANK2, KLHL2, PDE6H, PFAS, PFDN4, PFDN5, PHGDH, PRMT3, RGS6, RHOU, RNPEP, SEC23IP, SERPINB1, SLC17A3, SLC2A12, SLC4A4, SLC66A3, SMPDL3B, SPATS2, TMX1, TRIB3

Column: NIHMS74480-supplement-Supplementary_Dataset_2.xlsx-S1_Gene_signatures_List-Unnamed_112; NIHMS74480-supplement-Supplementary_Dataset_3.xlsx-S1_Gene_sets_full_List-Unnamed_112
Caption: lines and their corresponding parental tissues against 159 published cancer gene-sets (Fig. 3d and **Supplementary Datasets 2**)
Genes (51): ABHD3, ACTR1B, ALAS2, APOB, BUB1, C6, CAND2, CBLC, CDC25B, CDY1B, CLC, COL4A4, CROT, CTBS, CYP2C9, CYP8B1, DDI2, ELAC1, EXTL3, EZH2, FGFR4, FURIN, HDAC6, HOXA1, IER5, JPT1, LPAR3, LRRC32, MAPK13, MCM8, MPZL1, NDUFAF1, NFIL3, PCCB, PDCD2, PSAT1, RALY, RNGTT, RPL23, RPL7A, RPS27, RUNX2, SDR16C5, SERPINC1, SH3GL3, SLC25A22, SUMF2, SUV39H1, TNS2, ZNF267, ZNF311

Column: NIHMS74480-supplement-Supplementary_Dataset_2.xlsx-S1_Gene_signatures_List-Unnamed_113; NIHMS74480-supplement-Supplementary_Dataset_3.xlsx-S1_Gene_sets_full_List-Unnamed_113
Caption: lines and their corresponding parental tissues against 159 published cancer gene-sets (Fig. 3d and **Supplementary Datasets 2**)
Genes (48): ABCF2, AFM, AGR2, ARHGAP21, BASP1, BMPR2, CCN4, CCNB1IP1, CDC7, CEMIP2, CNTRL, DECR1, EIF3E, GRHPR, H4C14, HLA-DMA, HSPA13, IGF1R, IL1R1, IL4R, KLKB1, KNG1, MAPK13, MRPL16, MT1X, MTERF3, MTR, PCCB, PDCD2, PLVAP, PLXNC1, PNLIPRP2, PNP, PTPRB, PXDC1, RAP2B, RELN, RPS19, RRBP1, RUVBL1, SMCP, SPOCD1, SULT1B1, SV2C, TBCE, TRPM4, USP3, ZER1

Column: NIHMS74480-supplement-Supplementary_Dataset_2.xlsx-S1_Gene_signatures_List-Unnamed_114; NIHMS74480-supplement-Supplementary_Dataset_3.xlsx-S1_Gene_sets_full_List-Unnamed_114
Caption: lines and their corresponding parental tissues against 159 published cancer gene-sets (Fig. 3d and **Supplementary Datasets 2**)
Genes (48): ADA2, ANKRD12, APOH, BBOX1, BNC1, CHST11, CKMT1B, CLMN, CNGA2, COMTD1, CYP2C8, CYP7B1, DUS1L, ELOVL6, EMD, EPHX1, FARS2, FZD6, HCLS1, IGF1, ITPR2, LPAR1, LSM4, LTBR, MEST, MTMR4, NFE2L3, NTF3, NUP37, PGAP4, PHGDH, PIK3CA, PPP1R3G, PRRC2C, PRY, RAD51AP1, RCC2, SALL1, SFRP1, SNRPE, SPARCL1, TAPBP, TCF25, TMEM219, TP53, UGT2A3, VNN1, WDR64

Column: NIHMS74480-supplement-Supplementary_Dataset_2.xlsx-S1_Gene_signatures_List-Unnamed_115; NIHMS74480-supplement-Supplementary_Dataset_3.xlsx-S1_Gene_sets_full_List-Unnamed_115
Caption: lines and their corresponding parental tissues against 159 published cancer gene-sets (Fig. 3d and **Supplementary Datasets 2**)
Genes (51): ACSM5, ALG9, ANKRD36, ARHGDIB, BAAT, BBOX1, C1orf116, CCDC82, CHKA, CYP7B1, DDHD2, DDIAS, DNASE1L3, EHD3, FAM50A, FCN3, GADD45G, GCNT1, GLYAT, GRM8, HRH4, HSF1, IER3, ITPR3, IVD, KLF5, MUC13, NEU1, NOP56, PBXIP1, PGK2, PHLPP1, PLEKHB1, POU2AF3, PSME3, RPS27A, SERBP1, SFRP2, SH3BGRL2, SHISA6, SNTB1, SPON1, ST6GAL1, STT3B, TIMM8A, TMEM98, TNFSF13, TNFSF4, VPS72, WBP1L, ZNF507

Column: NIHMS74480-supplement-Supplementary_Dataset_2.xlsx-S1_Gene_signatures_List-Unnamed_116; NIHMS74480-supplement-Supplementary_Dataset_3.xlsx-S1_Gene_sets_full_List-Unnamed_116
Caption: lines and their corresponding parental tissues against 159 published cancer gene-sets (Fig. 3d and **Supplementary Datasets 2**)
Genes (47): ACO2, AK4, BCL2L14, BLMH, BLOC1S5, CHPF, COLEC12, CTH, CYP3A7, DBT, ERBB3, FARSB, FAT4, FLOT1, GATM, GCH1, GFM1, GPX3, GRN, GSTK1, HGS, HMGN4, KCNAB3, KNTC1, MAD1L1, MGAT5, NDUFS2, NUCB1, OSGIN1, PAGE4, PHYH, PLCB4, PLEKHA2, PLXNB1, RRAGD, SAPCD2, SELENBP1, SFRP4, SLC25A5, SOX12, TAX1BP3, THEMIS, TMEM45A, TPM3, UBE2C, WSB1, ZNF804A

Column: NIHMS74480-supplement-Supplementary_Dataset_2.xlsx-S1_Gene_signatures_List-Unnamed_117; NIHMS74480-supplement-Supplementary_Dataset_3.xlsx-S1_Gene_sets_full_List-Unnamed_117
Caption: lines and their corresponding parental tissues against 159 published cancer gene-sets (Fig. 3d and **Supplementary Datasets 2**)
Genes (48): ABCC6, ABCG8, ACTR3, ADH5, ALDH3A2, ANKFN1, ANKRD36B, APCS, APOC4, BACE2, C5, C8G, CA5A, CDC34, CDH13, CLEC3B, CLIC1, CWC15, ELOVL6, EML2, EPRS1, GNL3, GPNMB, GUSB, H1-2, HMGCL, KCNMB2, LGALS3, LRP1, MAMLD1, MYH2, NCAPG, NDRG2, PCNX2, PNN, PPIC, PRUNE1, RMC1, SELENOW, SIX1, SNRPB, SPARC, SPP2, SRSF2, TBX2, TP53INP1, YAP1, ZNF563

Column: NIHMS74480-supplement-Supplementary_Dataset_2.xlsx-S1_Gene_signatures_List-Unnamed_118; NIHMS74480-supplement-Supplementary_Dataset_3.xlsx-S1_Gene_sets_full_List-Unnamed_118
Caption: lines and their corresponding parental tissues against 159 published cancer gene-sets (Fig. 3d and **Supplementary Datasets 2**)
Genes (48): AMFR, BOP1, BRIX1, CCNA2, CD52, CFAP410, CNMD, DNPH1, EFNB3, GGA1, GPAM, HK1, HMGN1, HSD17B14, IGF1, IMPA1, KCNJ4, LEPR, LY6E, ME1, MID1, MSRB1, NDRG1, NOP2, OLFM4, PCDHGA9, POR, PSME3IP1, PTPRA, PTPRE, RWDD3, S100P, SEPHS1, SGPL1, SLC27A5, SLC2A3, SLC4A7, SMO, SNRPB2, SPARCL1, TMEM167A, TMEM50A, TSPAN14, VDR, VNN1, VPS37B, YTHDF2, ZC2HC1A

Column: NIHMS74480-supplement-Supplementary_Dataset_2.xlsx-S1_Gene_signatures_List-Unnamed_119; NIHMS74480-supplement-Supplementary_Dataset_3.xlsx-S1_Gene_sets_full_List-Unnamed_119
Caption: lines and their corresponding parental tissues against 159 published cancer gene-sets (Fig. 3d and **Supplementary Datasets 2**)
Genes (47): ACSS2, AGXT, ANXA9, ARHGAP18, ATP2B2, ATP5PO, CDC26, COPZ2, CRLS1, CYBB, DMAP1, EID2B, F12, FDPS, FUT8, GRHPR, H4C2, ILF2, KNTC1, KRT19, LRRC58, LYVE1, MMUT, MSH5, MYO10, NBPF15, NFE2L3, NHLRC3, NPDC1, NUP35, ORC6, PGM1, PHLDA2, PIR, PUS3, PVR, RELN, RHOB, SLC2A1, SLC51B, SLU7, SOX17, SUMO2, UBALD1, UGT2B4, VNN1, WSB1

Column: NIHMS74480-supplement-Supplementary_Dataset_2.xlsx-S1_Gene_signatures_List-Unnamed_120; NIHMS74480-supplement-Supplementary_Dataset_3.xlsx-S1_Gene_sets_full_List-Unnamed_120
Caption: lines and their corresponding parental tissues against 159 published cancer gene-sets (Fig. 3d and **Supplementary Datasets 2**)
Genes (46): ACADVL, AGFG1, ANKRD17, ATP6V1B2, BTBD7, C20orf204, CABIN1, CFI, CRP, CTTN, FRG1, FRZB, FZD9, GCH1, GLO1, GPSM2, GSG1, GSPT2, GSTM3, HSD17B6, ID2, ITGB6, KBTBD11, KDELR3, KIF23, LCAT, LGALS3BP, LGALS4, LRP1, LRRC10, MCM2, NNMT, PHGDH, POGK, PPIL1, PRKCA, RTRAF, SERPING1, SIPA1L2, SOX2, TCHP, TMEM65, TOPBP1, UBAP2L, UTP3, YWHAB

Column: NIHMS74480-supplement-Supplementary_Dataset_2.xlsx-S1_Gene_signatures_List-Unnamed_121; NIHMS74480-supplement-Supplementary_Dataset_3.xlsx-S1_Gene_sets_full_List-Unnamed_121
Caption: lines and their corresponding parental tissues against 159 published cancer gene-sets (Fig. 3d and **Supplementary Datasets 2**)
Genes (47): ACADM, ACTL6A, ALCAM, BACH1, BDH1, BUB3, CAMK1D, CCL5, CDC27, CDCA2, CDKN3, CEP126, CRY1, CXCL1, CXCL12, ECHS1, ENTREP1, F9, FAM114A2, FBXO31, GCLM, HJURP, HOXB6, HPN, INHBE, KANSL1, KCTD5, KLHL22, MTMR4, MUC17, MVK, NAPSA, PLCG2, PPT1, PRKD3, RNF14, S100A8, SBDS, SELENOO, SLC38A12, SOX9, SPHK1, SULF1, THRSP, TSPYL4, ULK1, VSIG4

Column: NIHMS74480-supplement-Supplementary_Dataset_2.xlsx-S1_Gene_signatures_List-Unnamed_122; NIHMS74480-supplement-Supplementary_Dataset_3.xlsx-S1_Gene_sets_full_List-Unnamed_122
Caption: lines and their corresponding parental tissues against 159 published cancer gene-sets (Fig. 3d and **Supplementary Datasets 2**)
Genes (46): ACAT2, ADGRL2, ADM, ADTRP, AKT3, AOX1, AQP4, ASPSCR1, ATP6V0D1, BDH1, C1QB, CLDN1, DEGS1, DEK, DHX29, EEF1A2, EIF4B, ENAH, ENTPD7, FRMPD4, GCKR, H2BC12, HGD, INSR, ITGB1BP1, KLHL2, KLK10, OSGIN1, PRIM2, R3HDM1, RAB18, RAB27A, RAB3C, RFC2, RGS1, RHOBTB3, RUNDC3B, SH3BP4, SYAP1, TBXT, TGM2, THEMIS, TLL1, TMEM176B, TNFRSF21, XYLB

Column: NIHMS74480-supplement-Supplementary_Dataset_2.xlsx-S1_Gene_signatures_List-Unnamed_123; NIHMS74480-supplement-Supplementary_Dataset_3.xlsx-S1_Gene_sets_full_List-Unnamed_123
Caption: lines and their corresponding parental tissues against 159 published cancer gene-sets (Fig. 3d and **Supplementary Datasets 2**)
Genes (45): ANG, ASRGL1, BCO2, BEX2, CCT4, CDC20, CKS2, CLRN1, COL5A2, CSRNP2, CXCL1, DBF4, DHCR24, DNAJA1, DSCAML1, DYRK2, FAM169A, GNG10, HSD11B1, HSD17B6, IGSF6, IPO5, MARCKS, MASP2, MGST2, MXRA5, NKX2-3, NOX4, P2RY14, PEG10, PRR15L, RAB22A, SLC2A2, SYNE2, TCF4, TMEM119, TMEM256, UBE2N, UNC93B1, UTP20, VASN, WDR3, WFDC1, ZFP36L2, ZNF460

Column: NIHMS74480-supplement-Supplementary_Dataset_2.xlsx-S1_Gene_signatures_List-Unnamed_124; NIHMS74480-supplement-Supplementary_Dataset_3.xlsx-S1_Gene_sets_full_List-Unnamed_124
Caption: lines and their corresponding parental tissues against 159 published cancer gene-sets (Fig. 3d and **Supplementary Datasets 2**)
Genes (45): ACKR3, ACSL1, AJUBA, ARID5B, C1QTNF3, C6, CHCHD2, CNOT2, DRC3, DUS4L, DUSP5, ELANE, FAM177A1, GALNT7, GLT1D1, HDAC2, HMGB2, HRG, IGF1, IK, LCP1, MARCKSL1, MCAM, MGST2, NDFIP2, NIP7, PCBD1, PES1, PITX2, PLG, PPP2R3C, RNF19A, RPN2, RTCA, SET, SLC6A15, SMAD2, SMC1A, SPG21, TARS2, TBL2, TCF7, TFCP2L1, TNFSF12-TNFSF13, VWCE

Column: NIHMS74480-supplement-Supplementary_Dataset_2.xlsx-S1_Gene_signatures_List-Unnamed_125; NIHMS74480-supplement-Supplementary_Dataset_3.xlsx-S1_Gene_sets_full_List-Unnamed_125
Caption: lines and their corresponding parental tissues against 159 published cancer gene-sets (Fig. 3d and **Supplementary Datasets 2**)
Genes (47): ADIRF, AIRE, ANP32E, APOO, AVPI1, AZGP1, CCDC178, CD24, CMKLR2, CMTM2, COL1A1, DUSP4, FBXO45, GAS2, GCAT, GMFB, H3-3B, KAT6A, KRT15, LDLR, LOXL4, MMUT, MSRB2, NLRP2, OSBPL10, PAK1, PCK1, PPA1, RARS2, RBP4, RGL1, RTL8C, SAFB2, SDHC, SHLD2, SIRPA, SNRPF, SOX4, SYNJ2, TCF7L1, TFR2, TMEM116, TSLIG3A, UGT2A3, UPP1, VCAN, WDR46

Column: NIHMS74480-supplement-Supplementary_Dataset_2.xlsx-S1_Gene_signatures_List-Unnamed_126; NIHMS74480-supplement-Supplementary_Dataset_3.xlsx-S1_Gene_sets_full_List-Unnamed_126
Caption: lines and their corresponding parental tissues against 159 published cancer gene-sets (Fig. 3d and **Supplementary Datasets 2**)
Genes (45): ADAM15, BAG3, CCDC117, CCL20, CD151, CHD1, CUX2, CYP2C19, CYP3A7, CYP4A11, CYP4F12, DNAJC7, DPP4, EMCN, EVA1A, FAM170A, FAM20B, GHR, GRM6, HPD, HPX, IGFBP1, JMJD8, METTL13, MORC4, NDRG1, PCYT2, PODXL, PRMT1, SCUBE1, SEMA3C, SERPINB2, SERPING1, SLC12A3, SNX27, TAF10, TCF7L2, TMPRSS11B, TMPRSS2, TOPBP1, TXNRD1, VN1R5, WFS1, ZC2HC1A, ZNF480

Column: NIHMS74480-supplement-Supplementary_Dataset_2.xlsx-S1_Gene_signatures_List-Unnamed_127; NIHMS74480-supplement-Supplementary_Dataset_3.xlsx-S1_Gene_sets_full_List-Unnamed_127
Caption: lines and their corresponding parental tissues against 159 published cancer gene-sets (Fig. 3d and **Supplementary Datasets 2**)
Genes (45): AASS, ACADS, AIMP1, ASF1A, CCL2, CDA, CES1, CKAP2L, CLDN2, ENDOG, HEPH, HIP1, HTATSF1, IGF2BP1, IGF2BP2, IRF1, LAMC1, LPIN2, MAB21L4, MARVELD1, MAST4, MID1IP1, MMD, MPND, MYF6, NUDT5, PCSK7, PIGW, PRR5L, PRSS23, PRTG, RCOR3, RFC5, SDF2, SERPINA1, SERPINA12, SLC10A1, SRRM2, STMN3, TGFB3, TMC7, TNK2, TOP2A, UCN3, ZFP36L1

Column: NIHMS74480-supplement-Supplementary_Dataset_2.xlsx-S1_Gene_signatures_List-Unnamed_128; NIHMS74480-supplement-Supplementary_Dataset_3.xlsx-S1_Gene_sets_full_List-Unnamed_128
Caption: lines and their corresponding parental tissues against 159 published cancer gene-sets (Fig. 3d and **Supplementary Datasets 2**)
Genes (45): ACSL3, ANGPTL3, APOA5, APOE, BEND3, CA2, CDHR2, CGREF1, CMC1, CSNK1E, CYP2D6, DLX3, EXPH5, FZD7, GNS, GPC6, GRIA3, GTF3A, IMMT, ISLR, JUN, KRT6B, LIMCH1, MCM2, MORN2, MSTO1, MYL12B, NBPF14, NOP16, NPM1, PLEKHA5, PSMC6, PTTG1, PZP, SBF2, SKAP1, SLC30A10, SRD5A1, STMN1, TACO1, TLE1, TMEM176A, TXLNA, USP9X, ZBTB38

Column: NIHMS74480-supplement-Supplementary_Dataset_2.xlsx-S1_Gene_signatures_List-Unnamed_129; NIHMS74480-supplement-Supplementary_Dataset_3.xlsx-S1_Gene_sets_full_List-Unnamed_129
Caption: lines and their corresponding parental tissues against 159 published cancer gene-sets (Fig. 3d and **Supplementary Datasets 2**)
Genes (45): ALDH2, C4orf33, CBLL1, CD24, CDC6, CDY2B, CLCC1, CLDN1, CLNS1A, CPT2, DECR1, DPP4, DUSP9, FAM107B, FAS, FCN1, FGF17, FSCN1, FZD8, GLYAT, GNG5, GPT2, GRPEL2, GSTT2, HAAO, HCRT, HDHD2, LHFPL2, MLLT1, NDUFS2, NES, NSDHL, PLP2, PNP, PTDSS1, RBM12B, RBM28, SLC25A15, SLC75A1, STOML2, TNFSF13B, TWIST1, UBE2C, WDR43, WTIP

Column: NIHMS74480-supplement-Supplementary_Dataset_2.xlsx-S1_Gene_signatures_List-Unnamed_130; NIHMS74480-supplement-Supplementary_Dataset_3.xlsx-S1_Gene_sets_full_List-Unnamed_130
Caption: lines and their corresponding parental tissues against 159 published cancer gene-sets (Fig. 3d and **Supplementary Datasets 2**)
Genes (45): ACP5, ANPEP, ANXA1, ATP5F1E, BRIP1, C8B, CD302, CDC37L1, COL3A1, COX5B, EIF2D, FBXO6, FHIP1B, FN1, GSTM2, GSTO1, HADH, HDAC2, HEATR1, HMOX1, IGFBP5, KIAA1217, LASP1, MAD1L1, MCM3, MOGAT1, NAXD, PARD3B, PCDHGC4, PCYT2, PLVAP, PM20D1, POSTN, PPP1R2, PTGES3, RNF141, RPL17, SLC20A2, SLC35C1, TMEM108, TRIP13, UPP1, VANGL2, VSTM2L, YAE1

Column: NIHMS74480-supplement-Supplementary_Dataset_2.xlsx-S1_Gene_signatures_List-Unnamed_131; NIHMS74480-supplement-Supplementary_Dataset_3.xlsx-S1_Gene_sets_full_List-Unnamed_131
Caption: lines and their corresponding parental tissues against 159 published cancer gene-sets (Fig. 3d and **Supplementary Datasets 2**)
Genes (43): ADH6, ARMCX1, CALD1, CCNB1, CMBL, COL4A2, CYP2A7, ECHS1, FRAS1, GFER, GINS1, GRB14, GSTA4, IGFALS, MAGED1, MAMDC4, MDC1, MED24, NDUFB9, NDUFS2, PCDHGB4, PDP1, PGD, RBM47, RFX4, RNF2, RP2, RPL14, S100P, SERPINA12, SLC44A1, TAX1BP3, THRSP, THY1, TMPRSS2, TRIM55, TRPM8, U2AF1, UBE2D2, VEGFA, VILL, ZG16, ZNRF3

Column: NIHMS74480-supplement-Supplementary_Dataset_2.xlsx-S1_Gene_signatures_List-Unnamed_132; NIHMS74480-supplement-Supplementary_Dataset_3.xlsx-S1_Gene_sets_full_List-Unnamed_132
Caption: lines and their corresponding parental tissues against 159 published cancer gene-sets (Fig. 3d and **Supplementary Datasets 2**)
Genes (47): ABCG8, ALCAM, ANXA3, BCS1L, C1S, CDCA7, CDK9, CKLF, CSNK1G2, CYBA, DEPDC7, DMGDH, DOCK8, DPH5, FGF9, FMO4, GBE1, GDF10, GLA, GOT1, HADHA, HIC2, IKZF4, KATNB1, LGALS3, LTF, MAPK8IP1, MYB, NCALD, NUP37, OAT, PDGFC, PDIA6, POLR3K, POSTN, PTPN2, PTPRG, RPL12, RPL7A, SLC38A3, SMPDL3B, TFPI2, VLDLR, WFS1, WIF1, YWHAB, ZNF148

Column: NIHMS74480-supplement-Supplementary_Dataset_2.xlsx-S1_Gene_signatures_List-Unnamed_133; NIHMS74480-supplement-Supplementary_Dataset_3.xlsx-S1_Gene_sets_full_List-Unnamed_133
Caption: lines and their corresponding parental tissues against 159 published cancer gene-sets (Fig. 3d and **Supplementary Datasets 2**)
Genes (43): ABCG2, ACSL1, ACTR3, ANLN, ATIC, BICD1, CAPRIN1, CAV1, CCN4, CDC20, CYP1A2, CYP2C9, CYP2F1, DLST, EIF5A2, ELP2, GNG2, GPD1L, H6PD, KMO, LMCD1, LOXL2, MCTS1, MTHFD1, NDRG2, P4HA2, PALLD, PMP22, PRDX5, PRKD3, PTMA, PTTG1, RPS19, S100A11, SMC3, SPIRE2, SRGN, ST3GAL5, TFB2M, TFR2, TUT4, U2AF2, UPK1B

Column: NIHMS74480-supplement-Supplementary_Dataset_2.xlsx-S1_Gene_signatures_List-Unnamed_134; NIHMS74480-supplement-Supplementary_Dataset_3.xlsx-S1_Gene_sets_full_List-Unnamed_134
Caption: lines and their corresponding parental tissues against 159 published cancer gene-sets (Fig. 3d and **Supplementary Datasets 2**)
Genes (46): ADAMTS4, AGXT, ARG1, BDH1, CCN5, CDCA7, CHKA, CLIC1, COA8, CTNNBL1, CYB561A3, DCUN1D3, ECT2, FBXW11, FGFR2, GAS6, GLI2, GTPBP4, IFT74, JAML, KLC1, LRCH2, MASP2, METTL21A, MRFAP1, MSN, MYL9, PIGT, PKP3, PLOD2, RPP14, RRM1, S100A8, SERPINA1, SLC16A10, SLC9D1, SP3, SPARCL1, SRSF10, TCEAL9, TESK1, TMX1, TTC6, TWF2, UGT3A2, ZNF22

Column: NIHMS74480-supplement-Supplementary_Dataset_2.xlsx-S1_Gene_signatures_List-Unnamed_135; NIHMS74480-supplement-Supplementary_Dataset_3.xlsx-S1_Gene_sets_full_List-Unnamed_135
Caption: lines and their corresponding parental tissues against 159 published cancer gene-sets (Fig. 3d and **Supplementary Datasets 2**)
Genes (44): A2M, AMDHD1, ARL6IP5, CASP12, DCAF4L2, DCLK3, DCP2, DDX25, EXOSC2, FKBP5, FMO3, FOXO1, GPN1, GSE1, GTF2I, H4C14, H4C3, HAND2, HAO1, IFT25, ITGAV, KCTD12, LGMN, NCOA4, NOX4, PNKD, RPSA, SAMD4A, SEC23A, SIRAL2, SLC16A9, SLC27A5, SNAI2, SOX21, SPP2, THAP11, TIPE1, TSC22D3, TSPYL2, UGT2B7, WNT1, ZC2HC1A, ZNF562, ZNF76

Column: NIHMS74480-supplement-Supplementary_Dataset_2.xlsx-S1_Gene_signatures_List-Unnamed_136; NIHMS74480-supplement-Supplementary_Dataset_3.xlsx-S1_Gene_sets_full_List-Unnamed_136
Caption: lines and their corresponding parental tissues against 159 published cancer gene-sets (Fig. 3d and **Supplementary Datasets 2**)
Genes (44): A1BG, ACBD4, ADH1A, ARG1, ATP13A3, C1GALT1C1, C8B, CDC20, CDC6, CRIPT, CRP, CTBP2, CYBA, F11, FHOD3, GADD45B, GCH1, GDA, GFOD1, GNAI3, GRIK5, H2AC13, HLA-B, HSD3B1, IGF2BP3, KLF5, LRATD2, MDK, MYRIP, NEDD9, NIBAN1, NLE1, PDXK, PSME3, SIRPA, SLC17A1, SPRR1A, SS18, TANC1, TINAG, UGT2B15, UPB1, WNT10A, ZIC2

Column: NIHMS74480-supplement-Supplementary_Dataset_2.xlsx-S1_Gene_signatures_List-Unnamed_137; NIHMS74480-supplement-Supplementary_Dataset_3.xlsx-S1_Gene_sets_full_List-Unnamed_137
Caption: lines and their corresponding parental tissues against 159 published cancer gene-sets (Fig. 3d and **Supplementary Datasets 2**)
Genes (46): ACOT9, ADGRD1, ALDH3A1, ALDH3A2, BARD1, BICD1, C1orf115, CAB39, CCT5, CDX2, CEP170B, CKAP5, CUX2, DCAF6, ELOVL7, ENTR1, FMOD, GC, GJB2, IARS1, INSR, KATNAL2, KIF14, KYAT1, MCM10, PAH, PCK2, PDK4, PROC, RNF5, RPL22, SKIC3, SLC10A1, SLC1A4, SLC25A28, SLC27A5, SLPI, SMC2, TCF4, TGFB2, TPM1, UBD, UBXN2B, WNT11, YBX3, ZNF395

Column: NIHMS74480-supplement-Supplementary_Dataset_2.xlsx-S1_Gene_signatures_List-Unnamed_138; NIHMS74480-supplement-Supplementary_Dataset_3.xlsx-S1_Gene_sets_full_List-Unnamed_138
Caption: lines and their corresponding parental tissues against 159 published cancer gene-sets (Fig. 3d and **Supplementary Datasets 2**)
Genes (45): AHCY, ALDOB, ARPC5, ATP6V1B2, C3, CAP2, CLIC1, CLPP, CMAS, CNTN1, COL4A1, CPN2, CTNNA3, CXCL12, CYP2A6, CYP3A43, DEPDC1, DGAT2, DHCR7, DIO1, F11R, H1-0, HMMR, HRG, KRT10, LSM10, MARCKSL1, MLH3, MRPS28, NCOA4, NDC80, NR1D2, PMAIP1, PROM1, PRPF39, PTK7, RDH12, RNF38, SERPINE2, SNTN, SNX11, SNX12, SORL1, STXBP1, WNT16

Column: NIHMS74480-supplement-Supplementary_Dataset_2.xlsx-S1_Gene_signatures_List-Unnamed_139; NIHMS74480-supplement-Supplementary_Dataset_3.xlsx-S1_Gene_sets_full_List-Unnamed_139
Caption: lines and their corresponding parental tissues against 159 published cancer gene-sets (Fig. 3d and **Supplementary Datasets 2**)
Genes (42): AADAT, AKR1C1, ATAD3A, BYSL, CALM2, CCND1, CHAC1, CPN1, CSTB, DDX18, DNAJA1, DPYSL2, EIF3H, GNMT, GPR88, GPT, HMGA2, HSPA2, IL6, ITIH2, KIAA0930, LY96, LYZ, MAPRE1, NRAP, NTRK3, NUFIP2, PBK, PLEKHA5, POLE3, PTP4A3, SLC22A11, SMC2, SPATS2, SSR2, TAF6, TP53BP2, TRAK1, VAMP8, WNT2, ZBTB20, ZNHIT3

Column: NIHMS74480-supplement-Supplementary_Dataset_2.xlsx-S1_Gene_signatures_List-Unnamed_140; NIHMS74480-supplement-Supplementary_Dataset_3.xlsx-S1_Gene_sets_full_List-Unnamed_140
Caption: lines and their corresponding parental tissues against 159 published cancer gene-sets (Fig. 3d and **Supplementary Datasets 2**)
Genes (45): ADGRL1, ADH6, AHSG, AIG1, ANGPTL5, CANX, CDC42EP3, CHPT1, CHST11, CLDN14, DCXR, EIF4A3, EPHX1, F11, GGCT, GLIPR1, HABP2, HMMR, IGFBP1, INTS6, KIF23, LARS1, OCA2, PIPOX, PLA1A, PLAC8, QDPR, RANBP6, RNF145, ROCK2, SLC50A1, SOCS3, SUCNR1, TBX15, TMED3, TMEM156, TNFAIP6, TPX2, TSPAN31, TUBB, UAP1L1, UQCRH, VEGFD, WNT2B, ZDHHC11

Column: NIHMS74480-supplement-Supplementary_Dataset_2.xlsx-S1_Gene_signatures_List-Unnamed_141; NIHMS74480-supplement-Supplementary_Dataset_3.xlsx-S1_Gene_sets_full_List-Unnamed_141
Caption: lines and their corresponding parental tissues against 159 published cancer gene-sets (Fig. 3d and **Supplementary Datasets 2**)
Genes (42): ALDH3A2, AMY1A, ANXA3, AQP8, ARK2C, ATP5PF, C4BPB, CD14, CERK, CKLF, CRTC1, E2F3, ENTPD5, FGA, FOXF1, FPR2, FYB1, GOLT1B, GTF2H4, GTF3C6, HBG1, IPCEF1, LGALS3, LRATD2, MMD, MMP1, MPDU1, NID2, NRSN2, NUFIP1, OPLAH, PDZK1, PIGR, PLS3, PREB, PTPN14, RNASE4, SCAMP3, SEC14L2, STK11, TULP4, WNT3

Column: NIHMS74480-supplement-Supplementary_Dataset_2.xlsx-S1_Gene_signatures_List-Unnamed_142; NIHMS74480-supplement-Supplementary_Dataset_3.xlsx-S1_Gene_sets_full_List-Unnamed_142
Caption: lines and their corresponding parental tissues against 159 published cancer gene-sets (Fig. 3d and **Supplementary Datasets 2**)
Genes (43): ABHD5, ACADM, ADGRA3, ADGRV1, ALDH3A2, C1orf53, CDCA3, CHST4, COX14, CTPS2, CYP4V2, DDX42, ECM1, ECT2, ENDOG, FABP2, FAM178B, G6PC1, H4C2, HGD, HSP90AB1, IPO9, ITGB1, KIF2A, KLF9, LATS2, MCUB, MNAT1, MRPS21, NAA50, NDUFA2, OR2F2, ORM1, PKD2, PROZ, PSMB6, PTPRS, RACGAP1, SYTL2, TACC1, TCF25, WNT3A, ZNF223

Column: NIHMS74480-supplement-Supplementary_Dataset_2.xlsx-S1_Gene_signatures_List-Unnamed_143; NIHMS74480-supplement-Supplementary_Dataset_3.xlsx-S1_Gene_sets_full_List-Unnamed_143
Caption: lines and their corresponding parental tissues against 159 published cancer gene-sets (Fig. 3d and **Supplementary Datasets 2**)
Genes (44): ABCB11, ABCC2, ADK, ANGPTL3, BHMT, CAPN13, CENPM, DDX41, DYNLT1, EPHA2, FABP4, FARP1, GALK1, GPR35, HADH, HSD17B4, INTS5, ITGAE, JPT1, KNTC1, LLPH, MBL2, NDC1, NOPCHAP1, OSBPL10, PCMTD1, SEMA3D, SLC20A1, SLC25A36, SLCO1B3, SNRPD2, SPIC, TMEM45B, TMSB4X, TPTE2, TXNDC17, UBXN10, UGT2B4, UQCR11, VSTM4, WNT4, ZC3HAV1L, ZDBF2, ZNF83

Column: NIHMS74480-supplement-Supplementary_Dataset_2.xlsx-S1_Gene_signatures_List-Unnamed_144; NIHMS74480-supplement-Supplementary_Dataset_3.xlsx-S1_Gene_sets_full_List-Unnamed_144
Caption: lines and their corresponding parental tissues against 159 published cancer gene-sets (Fig. 3d and **Supplementary Datasets 2**)
Genes (41): ACAT2, ALCAM, CAPZA1, CDC42EP1, CXCL9, EPHX2, FGL1, FTCD, GMCL2, HSPBP1, ITPR2, KIF1B, MAP3K5, MEOX1, MYBL1, NECAB2, NTS, PLA2G10, PLA2G2A, POLE, PPARA, PRG4, RAB11FIP1, RBM5, RECK, RNF115, RPS16, SASS6, SNX5, SOCS3, SPARCL1, ST3GAL6, SULT1B1, TERF2IP, TMED10, TMEM41B, TRRAP, UTP14A, UTRN, WNT5A, ZFAND5

Column: NIHMS74480-supplement-Supplementary_Dataset_2.xlsx-S1_Gene_signatures_List-Unnamed_145; NIHMS74480-supplement-Supplementary_Dataset_3.xlsx-S1_Gene_sets_full_List-Unnamed_145
Caption: lines and their corresponding parental tissues against 159 published cancer gene-sets (Fig. 3d and **Supplementary Datasets 2**)
Genes (41): ADRA1B, AMOTL2, AP1M1, ARPP19, BAG2, CAP2, CD37, CHMP7, CLRN1, CMAS, CYP26A1, DAPK1, DLG4, DPAGT1, ENAH, GALNT12, GAMT, HES6, IL13RA1, IVNS1ABP, KPNA2, MCC, MTHFD1, NMUR2, NUSAP1, PDLIM7, PSRC1, PWWP3B, RAB33B, RGS4, RNF26, RSRC2, S100A1, SECISBP2L, SLC4A5, SNU13, TMEM47, TOMM22, VCL, WNT5B, ZFTA

Column: NIHMS74480-supplement-Supplementary_Dataset_2.xlsx-S1_Gene_signatures_List-Unnamed_146; NIHMS74480-supplement-Supplementary_Dataset_3.xlsx-S1_Gene_sets_full_List-Unnamed_146
Caption: lines and their corresponding parental tissues against 159 published cancer gene-sets (Fig. 3d and **Supplementary Datasets 2**)
Genes (41): ABCB10, CDK4, CNGA1, CYBB, DDC, ECM2, F10, FAHD2A, FAM89A, FITM1, FOXC1, GJA1, MICU1, NDC80, PDZD11, PHTF2, PMAIP1, RAB26, RBMY1A1, RELB, RITA1, RPL36AL, SIVA1, SLC2A5, SLC38A3, SNRPA1, SP4, SREK1, TM9SF2, TMEM248, TNIK, TRAM1, TRIB3, TRPS1, TTK, UBE2V2, WASHC3, WNK4, WNT6, WWC1, ZNF587

Column: NIHMS74480-supplement-Supplementary_Dataset_2.xlsx-S1_Gene_signatures_List-Unnamed_147; NIHMS74480-supplement-Supplementary_Dataset_3.xlsx-S1_Gene_sets_full_List-Unnamed_147
Caption: lines and their corresponding parental tissues against 159 published cancer gene-sets (Fig. 3d and **Supplementary Datasets 2**)
Genes (42): ASGR2, BHLHE40, BLNK, CDKN2D, COPS5, EMC1, ENO3, ERI2, FANCA, FBXO38, FGF1, FUOM, GUCY1A1, H2AX, HBZ, HPD, ITIH3, KARS1, KCNC4, KCND3, KLK3, ME2, MECOM, MRPL42, MXRA5, MYB, MYC, NREP, NUCB2, PAFAH1B3, PHF3, PKHD1L1, PODXL, PPM1H, PRKAG2, PRKAR1A, SELENOM, SYBU, THEM6, WNT7A, ZFAND4, ZNF350
